Paper: PMC11687399
Gene lists read by software from the paper's tables and supplementary files (Rummagene). Names were converted to human gene symbols, whatever the organism studied; row order is not kept.

Column: cvae078.nxml-Table_3-Gene
Genes (24): SMAD6, TGFBR2, COL1A2, DCHS1, TGFB2, FURIN, COL1A1, SKI, COL5A1, MYH11, LMOD1, FBN2, FBN1, NOTCH1, MYLK, TGFB3, AEBP1, COL3A1, GATA5, LTBP3, PLOD1, NPR3, COL5A2, FOXE3
